Paper: PMC9650672
Source: Rummagene, which extracts columns of genes from supplementary tables. Genes are given as human symbols even where the study used another organism, and not in the table's order.

Column: Table_6.xlsx-Sheet1-Genes
Caption: tumors within the TCGA-SKCM dataset (413,742 total mutations), among which, BRAF dominated (35) ( **Table S6**)  Recurrently mutated cancer drivers in skin melanoma, identified using IntOGen analysis  Click here for additional data file
Genes (39): SRGAP3, CNOT9, PBRM1, ZFX, QKI, KDM5A, PRKCB, ARID2, MAP2K1, PTPRB, DDX3X, TP53, TCIRG1, SETD2, PPP6C, NF1, FAT3, CDKN2A, HRAS, RAC1, KIT, CRNKL1, BRAF, IDH1, CDK4, GNA11, POLQ, BCL2L12, BRD7, RAF1, SF3B1, FANCD2, RGPD3, RB1, NRAS, TRRAP, KRAS, UBR5, PTEN

Column: Table_1.xlsx-SKCM_DEGs_LIMMA_UPs-Unnamed_0
Caption: having a broad distribution across all chromosomes, in primary and metastatic skin melanoma ( **Table S1**)  Significantly up- and down-regulated genes in skin melanoma (TCGA-SKCM)  Click here for additional data file
Genes (810): TUSC3, NCF1, CENPN, SLC24A5, SLC7A5, SCG2, METRN, PDIA6, BHLHE41, FAXC, CTSC, CMTM7, SLAMF7, LBX2, IL2RG, RLBP1, PPM1H, LRPAP1, TUBA1B, GPRIN1, NEK2, SDCBP, TMEM51, HMGA2, DUSP6, GJB1, CDC6, MAGED4, CHPF, CCL4, ABHD14A, LHFPL2, MCM5, SPR, PFN2, METTL21A, MCAM, H4C11, VIM, SSR1, SOAT1, CXCR3, CSAG1, PTPRJ, GTSE1, CRTAC1, C10orf90, GNPDA1, PDIA3, ASB9, ABCB5, FRMD5, CKS2, LY6E, CHST11, CEP170, MLPH, GZMH, CDK5, FAH, GPRC5B, PLK1, CCL4L2, ITPK1, IGLL5, PLAT, ARSB, NKG7, PSEN2, NES, NME1, TGIF2-RAB5IF, MMP15, MMP9, HSPA5, BLM, CD2, ADGRE5, TYMS, PAX3, IFI35, PARVA, FCGR1A, MYO10, STK32A, MIA, HMCN1, KIRREL1, SRPX, BIRC7, C11orf24, CTHRC1, GPX8, AGPAT1, FOXD3, MLANA, PLEKHO2, FDCSP, CARD16, SRM, LIPA, HLA-DRB5, ADAM23, PCNA, TPX2, ATP6V0E2, MTHFS, RIOX1, G6PC3, FN3K, CYBA, SLC16A3, ADAM10, APOC1, TMT1B, CDCA8, HPS5, RAP1GAP, LAMA1, SOX10, PAQR8, BICD1, CCDC28B, AP1S2, KIF2C, LGALS3BP, SERPINE2, NUDT4B, DUSP4, MTHFD1L, FUCA2, RRM2, PARVB, MCM2, BYSL, QPCT, LYPD1, PRKACB, GLMP, FCGR3A, TMCO1, IGF2BP3, NME2, GOLM1, GREB1, MMACHC, CEP55, PTPRH, PARP1, PHTF1, EDNRB, MRPL35, EFR3B, FKBP11, NUSAP1, HCST, CD79A, CTSL, PSMB10, ARNT2, NUP210, CD27, LY86, EVI2A, AHCY, BCAP29, COLGALT2, MGAT5B, TGFBR1, SEPHS2, ZNF106, FXYD5, COTL1, CENPA, ST3GAL5, COA6, ANXA5, RNASEH2A, PSRC1, TTYH2, HES6, CORO2B, PIMREG, PGAP6, ACY1, PIR, EXOSC4, CCR1, KPNA2, MAGED1, GYG2, HPCAL1, CSAG3, CLPB, AKR1B1, LOXL3, FOXM1, CREB3L2, NME4, ZC3HC1, AKT3, CDK2, SHISA4, KHDRBS3, BCHE, MZB1, RAD51, MTPN, EID1, HJURP, CNPY3, TMEM230, CYSTM1, NFKBIE, CD68, CDT1, TMEM229B, A1BG, SHISA2, RGS20, ST3GAL6, HPDL, PRAME, GZMB, POLR3K, CD3D, LILRB4, EPDR1, BST2, L1CAM, BSG, FN1, FCRLA, LINGO1, EN2, PACC1, SPINDOC, HSPH1, LZTS1, GAPDH, WIPF1, CDK1, PMEL, SKA1, CEACAM1, MCM3, CLSPN, IGSF11, CIAO2A, UBD, HMMR, MND1, SH3TC2, HFE, PRDX4, GNG7, PHF19, PPT1, GPX1, TSPAN3, SHC4, CDC20, ELOVL2, APOL1, SDSL, PLOD3, CCNB2, EVA1A, GZMA, TMEM263, CCNA2, SDC3, PIGY, NETO2, APOBEC3C, NCAPG2, GMPR, HACD3, MYEF2, RXRG, ISYNA1, AURKA, POPDC3, FADS1, DNAJC15, CHCHD6, CCNJL, PYCR1, CENPK, CD3E, FTL, HIBADH, PHB1, C1QC, CD48, TREM2, SLC16A4, FYB1, PLTP, KDELR3, CNPY2, IL4I1, PKMYT1, CD14, KIAA1549L, CTSZ, ACSL3, IFIT3, GYPC, EIF4EBP1, MCRIP1, GBP4, HM13, KIAA1755, CENPF, STXBP1, TBC1D16, LAPTM5, MAGEA3, ACOT7, MYBL2, ISG15, NCAPG, MAGEA2, B4GALT5, AURKB, CPN1, RNF157, CXCL13, TRPM1, RAB27A, FCER1G, POC1A, ESCO2, MAD1L1, CERS2, SGCD, CYP27A1, CD53, STMN1, ORC6, FAM78A, SELENON, LOXL4, PNMA8A, IFI6, FAM78B, CD320, FKBP10, CD74, IL32, RENBP, ADAM12, CDCA3, LDHB, EXO1, TNS3, PODXL2, NRSN2, MSN, NAGA, FMN1, AEN, PKN1, SLC15A3, TLNRD1, TUBB, CGREF1, UPP1, SMIM30, GNG2, CXCL10, PLXNC1, ARMC9, CALHM6, SDS, CDC45, MARCKSL1, ARHGEF2, HSD17B14, TYR, DBNDD1, DOCK10, LGALS1, HSBP1, CD8A, RTL6, KIF20A, SOX12, FAM178B, KIFC1, TUBB4A, CNIH3, EOMES, TPMT, FCGR2A, GPR19, CXCL8, ATP6V1C1, GBA1, RNF144A, DTL, OR2I1, GALE, NRROS, RASSF3, GLB1L, NDUFAF3, CAPN5, SPC24, DLGAP5, HSPA8, ETV5, PCDH7, IDO1, MAGED2, CALU, CDH2, PRR11, PEG10, CDK2AP1, RPN2, ICAM1, CYBB, TMEM132A, S100B, THEMIS2, SERPINH1, SLC19A1, PHACTR1, ADCY1, BOLA3, H2BC12, PHLDA1, DLL3, ETV1, APOC2, HEY1, RAD54L, TSPAN10, STX7, PDXP, SERPINA1, CTSS, SGCE, SH2B3, BATF2, PDIA4, FAR2, ETV4, LAIR1, ST6GAL1, HEXA, LRRC8D, MGAT5, ADA2, H2AZ1, VEPH1, XYLB, MITF, BAX, BAMBI, NICOL1, MDK, CCDC71L, NLGN1, MELTF, TK1, GSTO1, APOL6, CD22, IFI16, FOXRED2, PLP1, PSMB9, LYZ, GEMIN6, GCNT2, DAAM2, RPN1, GPSM3, SRGN, ZNF281, PIP4P2, POLR3G, ARPC1B, STARD3NL, GNS, ASPNAT, CXCR4, ALDH1A3, NEU1, SPC25, PDE10A, DIRAS1, PTTG1IP, TBXAS1, PIK3CD, IFI30, EXTL1, CHRNA5, ARSL, PAFAH1B3, CNP, MSI2, CELF2, SORT1, SELPLG, TTYH3, TGM2, ROPN1B, LGALS9, ALG1, TBC1D7, TFPT, MYO5A, MFSD12, RAB29, SND1, GAS2L3, CDC25A, HYCC1, OSTM1, ASPHD1, SKA3, BOLA2B, KIF23, LRRC59, RPP25, CCL18, GBP5, TRIB1, JPT1, TNFRSF12A, KIF4A, LSAMP, TRIM63, STEAP1B, MOK, HSPA13, LTB, SCD, HLA-A, CTSB, TRIM51, PRF1, CDKN3, PLAUR, PNMA6A, VGF, NCAPH, SASH3, IL12RB2, PIGK, PLOD1, ST3GAL2, DNAH14, OPN3, TIMM50, PFDN4, MPEG1, CALR, GDF11, MAD2L1, QDPR, TBX2, TACC3, ZNF697, TMEM98, CHST10, DHFR, ZWINT, MBP, GINS2, CRISPLD1, CFAP20DC, IRF4, AIF1, SMS, GJC1, MMP17, PDP1, GINS4, GSDME, APOBEC3G, PLEKHA4, ISG20, DARS2, WARS1, SELL, PDE3B, UHRF1, E2F1, PREX1, ALX1, TMCC2, CKLF, CHCHD3, CAPN3, CCDC167, CCL5, CDCA2, CD63, NPM1, HACD1, ETS1, TRPV2, MSR1, CCL3, SPARC, PLAAT4, CPVL, TMEM140, ITGB2, CXCL9, MAGEA2B, HLTF, C1QA, BUB1, MSC, SLC35B2, E2F3, CA14, RAB17, CHAC1, UCP2, APOE, LIX1L, BIRC5, MELK, CRYL1, STAT1, HOXB7, EMP3, GPM6B, TPP1, SEC11C, BAALC, CSAG2, NOL4L, FCMR, CDH19, FERMT3, NAT14, TCN2, TRPM2, ICAM3, CERS1, PPIL1, GAPDHS, TEDC2, MMP11, FLOT1, KIF6, CCNB1, B4GALT6, ABCD1, KCNAB2, FKBP7, ROPN1, TXNDC5, RRBP1, SPP1, SLC35B4, GPR161, TUBB3, PLA1A, CPEB1, GPR143, CEP41, LY96, WNK4, CD38, OAS2, SLC39A3, GNG4, BCL2A1, ORAI2, MKI67, MAD2L1BP, TKT, BMP8B, TIMP1, QPRT, SLC39A7, PLEKHB1, UBE2T, NCOR2, C1QB, APOBEC3B, MYH10, BACE2, MAGEA12, SNX8, MAGEA6, ST3GAL4, RAC2, KIF3C, INPP4B, SPRED1, PTTG1, PCLAF, HOXD13, IKBIP, C2, FEN1, TXNRD1, PIP4K2A, TMX4, ITGB3, DTX3L, PFKM, DCT, RTP4, SCAMP5, GLUD2, ITM2C, GPR137B, LAPTM4B, CBX3, NPL, MTFP1, LMNB1, S100A13, SDHAF3, CHST6, SLC6A15, SNRPB2, SEZ6L2, A2M, CBX8, ZCCHC3, TOP2A, TMEM97, SPAG4, CRACD, SNCA, MRPL17, ACP5, TNC, DLGAP1, FPR3, BAIAP2L2, S100A1, ASF1B, TMEM14A, COL11A2, NANOS1, AIM2, CDK5R1, SLC45A2, SKA2, CABLES1, TRIB2, NUF2, CCT3, CITED1, TNFRSF21, CMC2, SH2D2A, H2BC12L, JCHAIN, TUBB2B, SAMD9L, CYTL1, PBK, SLC12A5, LRP8, SPRY4, STRADB, DPY19L1, CYP4V2, CDK4, CDKN2A, COL22A1, BEST1, UBE2C, RAB6B, GDF15, FAM167B, LIMD2, PKNOX2, RPS10-NUDT3, HYOU1, ALDH1B1, TTC7B, NQO1, PPIB, NEK6, CSPG4, MAN2B1, ARHGEF40, UBE2S, TIGAR, NDC80, RAB32, LEF1, NRP2, DERL3, CD83, CDCA5, MLEC, GNG10, LRMDA, TRIP13, SNX10, TYROBP, ANP32A, TROAP, APOO

Column: Table_1.xlsx-SKCM_DEGs_LIMMA_DOWNs-Unnamed_0
Genes (520): KRT7, ELOVL4, GOLGA8A, GPX3, PPP1R14C, PLA2G3, GJB3, LAMB4, KRT16, HSD11B2, CCDC3, HES2, TUFT1, TNFRSF25, C1orf210, GPX2, PERP, APCDD1, MST1R, HOPX, KLC3, ZNF750, BPIFC, SERPINB13, NR1D1, DSC3, CES4A, KLK5, VIPR1, UNC93A, SAA1, PLCH2, PI16, RASAL1, IVL, ENDOU, SCEL, PALMD, SPRR1A, HCAR2, SOX21, BMP7, PERM1, COBL, FGF22, WFDC2, CLEC2A, CSTA, LCE2A, SPNS2, RNF39, DCN, BBOX1, CASP14, CERS3, RHOV, DEGS2, ADAM33, LCE5A, DES, BCL11A, GPT, ACKR1, IL18, GPR87, ALS2CL, CYP3A5, IGSF9, BNIPL, TMEM45B, SERPINA12, CRABP2, ALOXE3, CPA4, DEFB1, SDC1, TUBA4A, HSD11B1, TMEM45A, PNPLA1, SDR9C7, ARG1, SPTBN2, GGT6, FGFR3, A2ML1, FAM25G, SACK1F, CRYBG2, LIPM, XG, RDH12, CDS1, IFFO2, ABHD12B, S100A2, ESYT3, CDHR1, NTF4, MPZL3, TNNI2, C3orf52, MUCL1, SCARA5, SCNN1B, KRT6B, GJB5, IL34, CA6, PRSS8, HS3ST6, TRIM29, CTSG, CASZ1, CYP2W1, EVPL, TACC2, AKR1C1, GDPD2, ANKRD35, SLPI, CD24, SLC39A2, SERPINB12, SBSN, GSDMC, FAM25A, LCE1A, NIPAL4, ATP2C2, TGM1, IL37, CLIC3, TP63, CST6, ADIRF, PLEKHG6, ZNF185, RAET1E, CYP4F22, KRT10, MMP7, MMP28, LTB4R, PLA2G4B, MPZL2, DUSP1, C19orf33, WNT3, GRHL2, TMEM79, CACNA1H, ELL3, LCE1D, CRCT1, ITGB4, NKPD1, LCE1E, TRIM7, ADGRF4, LY6G6C, ACER1, KCNK7, IL22RA1, DCD, ANO9, PLLP, SLC5A1, KLK7, TGM3, KRT19, ARHGAP40, TINCR, ALDH3A1, NMU, POU2F3, TP53AIP1, LAMC2, ZBTB7C, S100P, MPP7, DSG1, MUSTN1, AHNAK2, SDCBP2, GATA3, CALML5, EPPK1, GABRE, C5orf46, INSYN1, LTB4R2, TFCP2L1, WNT7B, TIPE3, IGFL3, COL7A1, KRTDAP, PGLYRP3, MUC15, SACK1G, COL4A5, KRT5, EPS8L1, GJB6, ANXA8L1, CAMSAP3, S100A7, NEBL, TACSTD2, SIK1, EPN3, SPRR2D, CCN5, CEBPA, LGALS7, CXCL14, CKMT1A, PAK6, KLK10, FHL1, CKMT1B, ZFP36, MSMB, TMEM125, FLG2, PPP2R2C, SPINT1, PSAPL1, KRT2, RHOD, STARD5, CFD, CLEC3B, ALOX12, IL20RA, VAV3, LCE2D, MAB21L4, CGN, LCE2C, SCNN1A, S100A14, KPLCE, PLA2G4D, TENT5B, AZGP1, EPS8L2, KRT1, PLA2G4E, SPRR1B, KRT31, CYP4B1, CLDN5, ASPRV1, LRATD1, SPTLC3, KLF4, PPP1R1B, SPRR2E, NBEAL2, STAC2, NGEF, GJA1, CD207, NMNAT3, PPL, CDSN, CYSRT1, ELMOD1, CARD18, FAAH2, LYPD5, ALDH3B2, AADACL2, PLAGL1, JUP, LYPD2, LAD1, DSP, PROM2, DMKN, ABCA12, PHYHIP, CCL14, BICDL2, PSORS1C2, NECTIN4, LCE1F, GPR15LG, ABLIM1, SPTSSB, ATG16L2, EPB41L4B, EPHX3, KLK1, SH2D3A, PTK6, PYDC1, CBLC, DLX3, ESPN, RORC, SPINK5, KLF5, AQP5, INAVA, PRODH, ETS2, BARX2, TMEM184A, ELMO3, PLA2G2F, FGFR2, GJB4, KRT15, MFAP4, EXPH5, MAL2, KRT17, TREX2, GALNT15, EGFR, LRP4, LYPD3, EFS, GSTO2, CA12, SERPINB7, ASPG, RORA, LAMA3, IRF6, KRT23, LCE1C, DNASE1L2, ANK3, HOXA9, NDRG4, CPA3, CAPNS2, TRPV3, CNKSR1, PRSS3, CHP2, EPHB6, C1orf116, ST14, ATP13A4, AKR1C2, DSC1, COL17A1, IL36G, KLF8, KRT14, FOXN1, SFN, LMOD1, BCL6, DENND2C, TTC22, CRB3, PDZK1IP1, SPRR4, DUOXA1, SDR16C5, LARGE2, PTGS1, ABCC3, KRT77, RAPGEFL1, PHYHD1, CLDN10, MYH11, AP1M2, TRPV6, PLEKHG5, LCE6A, TMEM154, C6orf132, EPHA1, CIDEA, TPSAB1, SPRR2G, EGLN3, KPRP, TNS4, IRX2, LCE3D, SACK1C, LCE1B, CHMP4C, SULT1E1, LYNX1, DUOX1, ID4, KRT78, F2RL1, KLK8, LY6D, DSG3, CITED4, IL20RB, AQP3, SLURP1, ARHGEF37, SCGB1D2, LCE2B, ELN, KDF1, NECTIN1, FAT2, SLC6A9, POF1B, HBA1, GSTM1, ATG9B, TWIST2, IGFL2, GPRIN2, IL1RN, IL36RN, LGALS7B, BSPRY, KRT73, TMEM40, PKP3, ZBTB16, TPSB2, DGAT2, CNFN, GRHL1, SLC15A1, IL17RE, CWH43, TMPRSS13, TNXB, KLK11, SCGB2A2, FERMT1, ASS1, SACK1B, PIP, PKP1, ADH1B, CCL27, F3, FGFBP1, MT4, GSTA3, ZC3H12A, BICDL1, SOX15, CALML3, COXFA4L2, ATP6V1C2, CLDN4, GPRC5C, PLEKHN1, NCCRP1, GRHL3, THEM5, ANXA8, PPP1R13L, TPRG1, FLG, SPINT2, WFDC5, WNK2, ALOX12B, ZG16B, SYT8, KLK13, CYP4F12, SYTL1, ATP6V1B1, PLA2G2A, HAL, CLCA2, SERPINB2, MT1X, KRT80, CRACR2B, PGLYRP4, CDC42BPG, FABP4, IRX4, ARHGEF4, MEGF6, MYCL, GSDMA, EFNA3, SLC46A2, TGM5, ESRP2, PLA2G4F, SNORC, MAPK13, OSR2, FAM25C, EHF, DAPL1, KRT6A, SULT2B1, MFSD2A, SH3RF2, RIC3, LYPD6B, MAOA, TNNT2, OVOL1, CLDN1, DLL1, SERPINB5, ELF3, CNN1, PER1, ZNF273, RAB25, GRB7
